Gene lists read by software from the paper's tables and supplementary files (Rummagene). Names were converted to human gene symbols, whatever the organism studied; row order is not kept.

Genes (12): CAT, STX4, MAPKAP1, PRKAR1A, EGR1, MCL1, MYC, PFN1, JUNB, AKT2, IGF2, PPP1CB
Column: ijms-25-05537.nxml-Table_2-Selection_of_Primers

Paper: PMC11121783
